Source: Rummagene, which extracts columns of genes from supplementary tables. Genes are given as human symbols even where the study used another organism, and not in the table's order.

Genes (5): AQP1 CFI CFTR NDUFB6 SGSM3
Column: sj-pdf-1-prf-10.1177_02676591231152718.pdf-1-Unnamed_0

Paper: PMC10943619
